Gene lists read by software from the paper's tables and supplementary files (Rummagene). Names were converted to human gene symbols, whatever the organism studied; row order is not kept.

Genes (20): AR, PPP1R3E, ARL8B, S100A9, FCGR3A, AGER, TTF2, GET1, TRHDE, NAPG, MARCKS, CHRM3, PCTP, GABRR2, QPCT, PDE11A, TES, CLEC2D, BLVRB, LCN2
Column: v1.xml-Table_2-Unnamed_0

Genes (16): CPNE4, MGAT3, NOP9, LTF, GFOD2, MDC1, ZNF711, CALHM6, CDCA7L, INKA2, H3C4, SHQ1, CDK5RAP3, MRPS30, PIGC, PTPN23
Column: v1.xml-Table_2c-Gene

Genes (8): NAPG, MAPK1, RPS21, S100A8, ARL5B, S100A9, GAPDH, AGER
Column: v1.xml-Table_3-Transcript

Paper: PMC6642854
